Paper: PMC9924867
Gene lists read by software from the paper's tables and supplementary files (Rummagene). Names were converted to human gene symbols, whatever the organism studied; row order is not kept.

Column: 41419_2023_5633_MOESM1_ESM.docx-2-Common_name
Caption: restriction sites to obtain pGEX-6p-1-ROCK1 and ROCK1 (M156A, L202A, and D205A) plasmids (Supplementary Table **S1**)  supplemental material
Genes (20): PLAT, TGFBR1, CFTR, ROCK1, CTSK, F2, NR1H4, MDM2, PLAU, PTAFR, CTSS, PRSS1, CALCRL, MDM4, AVPR1B, PFKFB3, CTSL, TSHR, CPT1A, F2R
